Gene lists read by software from the paper's tables and supplementary files (Rummagene). Names were converted to human gene symbols, whatever the organism studied; row order is not kept.

Genes (16): SLCO1B3, ABCC2, SLCO1A2, CYP2C9, UGT1A1, SLCO2B1, ABCB1, UGT1A3, SLCO1B1, ABCC4, CYP3A4, SLC22A8, CYP3A5, ABCC1, ABCG2, CYP2C19
Column: BCP-89-242-s001.docx-0-Gene
Caption: QuantStudio 12 K Flex Real‐Time PCR System (Thermo Fisher Scientific, Waltham, MA, USA; Table **S1**)  TABLE S1 SNVs included in the candidate gene analysis  Click here for additional data file

Genes (13): SLCO1B3, CYP3A5, CYP2C19, UGT1A3, SLC22A8, SLCO2B1, SLCO1A2, UGT1A1, ABCG2, SLCO1B1, ABCC4, CYP2C9, CYP3A4
Column: BCP-89-242-s001.docx-0-Protein
Caption: QuantStudio 12 K Flex Real‐Time PCR System (Thermo Fisher Scientific, Waltham, MA, USA; Table **S1**)  TABLE S1 SNVs included in the candidate gene analysis  Click here for additional data file

Paper: PMC10087178
